Source: Rummagene, which extracts columns of genes from supplementary tables. Genes are given as human symbols even where the study used another organism, and not in the table's order.

Genes (16): CALCA, FHIT, UCHL1, DCC, HIC1, ESR1, CCNA1, CCND2, DAPK1, RBP1, CTNNB1, THBS1, ATM, APBA1, MT1G, MLH1
Column: v1.xml-Table_2-Gene

Genes (6): UCHL1, APBA1, RBP1, CCNA1, CCND2, CALCA
Column: v1.xml-Table_3-Genes; v1.xml-Table_4-Gene

Paper: PMC2778751
